Paper: PMC10830847
Gene lists read by software from the paper's tables and supplementary files (Rummagene). Names were converted to human gene symbols, whatever the organism studied; row order is not kept.

Column: mmc1.docx-2-Gene
Genes (156): ABL1 AGBL4 AK1 ALDH1A3 AMER3 ANKDD1A ANKRD18A ANKRD33 ANKRD53 AP1M2 BCL2L15 BHMT2 BMP8B C19orf12 CA10 CACNA1B CATSPERQ CATSPERT CAVIN2 CBX4 CCDC81 CCNA1 CCNI2 CHAT CHST8 CLDN11 CLDN14 CNTNAP5 COL4A1 CSGALNACT1 CSMD1 CTNND2 DEFA4 DLEU7 DMGDH DMRTA2 DSG2 E2F8 EIF5A2 ELAVL2 ELL2 EMX2 EN1 ERBB3 ERLN EVX1 FAM110A FAT1 FBXO17 FEZF2 FGF12 FIGLA FSIP2 GABRA4 GABRD GAD2 GDNF GNAS GORASP2 GRWD1 GULP1 HCN1 HOOK1 HORMAD2 HOXA6 HOXC12 HOXD9 HS3ST1 IDE IL20RA ILDR1 ITGB1BP1 IZUMO2 KBTBD13 LRAT MED12L MED24 MPDZ NGF NKX2-2 NOSIP NPNT NRG1 OBSCN OSBPL10 OTOP1 OXT PAQR4 PCDHB12 PDE4D PDE6B PDLIM4 PDZK1IP1 PGAP4 PI3 PKDREJ PLA2G3 PLCXD3 PLLP POU2AF3 POU4F3 PPP1R3G PRMT8 PRRG2 PTCHD4 PTGER3 PTN PTPN5 QRFPR RALYL RASSF9 RLN1 RYR2 SCNN1B SLC25A21 SLC6A3 SLCO2A1 SNAPC2 SOX1 SOX14 SP5 SPATA18 ST6GAL2 SYCE1 SYT15 TACR1 TBC1D22B TBXT TDRD9 TEKT3 TLX3 TMEM200C TMEM217 TMPRSS12 TNS2 TOX2 TRIM67 TRPC6 TRPC7 TSHR TTC12 TTC34 UPK3A VSTM2A WNT5A ZFP2 ZFYVE28 ZIC4 ZIK1 ZNF132 ZNF225 ZNF568 ZNF595 ZNF718 ZNF829 ZNF860
